Paper: PMC12712745
Gene lists read by software from the paper's tables and supplementary files (Rummagene). Names were converted to human gene symbols, whatever the organism studied; row order is not kept.

Column: ADBI-9-e00220-s004.docx-0-Target_genes
Genes (11): CCNL1, CDK1, E2F1, EIF4A2, ESCO2, FAM111B, GAPDH, RAP1A, RRP9, SGO2, SMC2
